Paper: PMC8524963 (part 1 of 2)
Gene lists read by software from the paper's tables and supplementary files (Rummagene). Names were converted to human gene symbols, whatever the organism studied; row order is not kept.

Column: 13073_2021_980_MOESM9_ESM.xlsx-LOLA_DAE-Name
Caption: Table S5, Additional file 7: Table S6, Additional file 8: Table S7, Additional file **9**  Additional file 9: Table S8: TF and TE enrichment at DAEs and nDAEs
Genes (108): PAX5, PAX6, SOX2, AR, MYC, JUN, PDX1, FEV, MZF1, YY1, ZNF354C, NOBOX, POU5F1, TBXT, IRF2, EGR1, ESRRB, HNF1B, NFIL3, FOXC1, FOXD3, SP1, NFIC, ZEB1, REL, SOX5, HLF, PAX2, NKX3-2, NKX3-1, ETS1, MEF2A, FOXD1, MAX, PBX1, RREB1, HINFP, NHLH1, NR4A2, HNF1A, TBP, NR2E3, TP53, AHR, TEAD1, NFKB1, STAT3, NR3C1, HNF4A, MYCN, CREB1, ESR1, NFYA, PLAG1, NR2F1, EN1, SRY, PAX4, FOXO3, ELK1, FOXA2, ESR2, SOX17, PPARG, HOXA5, ZNF143, STAT1, MYB, CTCF, ELF5, HIF1A, USF1, IRF1, ARID3A, HLTF, CEBPA, LHX3, FOXL1, MECOM, KLF4, SOX9, SPZ1, SPIB, SRF, RUNX1, NKX2-5, INSM1, REST, NFATC2, ARNT, E2F1, FOXI1, GABPA, GATA1, SOX10, ZFX, FOXQ1, ZNF423, FOXF2, FOXA1, ELK4, EBF1, RELA, MAFB, PRRX2, SPI1, GATA3, NFE2L2

Column: 13073_2021_980_MOESM9_ESM.xlsx-LOLA_nDAE-Name
Caption: Table S5, Additional file 7: Table S6, Additional file 8: Table S7, Additional file **9**  Additional file 9: Table S8: TF and TE enrichment at DAEs and nDAEs
Genes (109): USF1, NR2E3, FEV, SPIB, STAT1, EN1, EBF1, BRCA1, SPZ1, RUNX1, NFKB1, NR4A2, FOXA1, PAX4, E2F1, NKX2-5, TEAD1, SPI1, FOXD3, REST, SOX17, GATA2, ESR1, REL, SOX9, KLF4, SRF, NFE2L2, PLAG1, NR3C1, HOXA5, FOXC1, FOXF2, SOX10, NFYA, ESR2, JUN, NFATC2, GABPA, FOXQ1, IRF1, PPARG, RREB1, POU5F1, NKX3-2, NHLH1, NOBOX, GATA3, FOXL1, NKX3-1, INSM1, RELA, MZF1, GATA1, AR, MYC, ELK4, ESRRB, FOXO3, CTCF, ZNF143, SOX2, ELF5, ETS1, FOXD1, LHX3, IRF2, SOX5, HNF1A, MECOM, CREB1, NR2F1, HNF4A, PAX2, CEBPA, PAX6, TFAP2A, TBP, ARNT, YY1, PBX1, MYCN, TBXT, SP1, MEF2A, MAFB, PRRX2, SRY, NFIC, HNF1B, NFIL3, PDX1, ZNF354C, HINFP, TP53, HLF, EGR1, MAX, ARID3A, FOXI1, MYB, ELK1, PAX5, ZFX, ZNF423, STAT3, ZEB1, HLTF, FOXA2

Column: 13073_2021_980_MOESM12_ESM.xlsx-Significant_GWAS_loci_used-genes
Caption: Table S8, Additional file 10: Table S9, Additional file 11: Table S10, Additional file **12**  Additional file 12: Table S11: Significant GWAS loci used in this study
Genes (1268): STX2, TMEM161B, BAZ1B, MAML3, SYNGAP1, DPP6, ZEB2, CLCN3, YAP1, ADAMTS3, CAMKMT, TBX6, EIF4G3, STAG3, STAB1, PATJ, CNTNAP5, ADAMTS8, EPPK1, AFF3, ACADS, PSMC3, ZAN, WHR1, TGFBRAP1, CADM1, UBAP2, NRP1, MLLT10, CACNA1C, SLC39A8, MALT1, IGFBP7, TRPM2, TNR, CENPO, FAM193A, EIF1AY, NR1D2, SLC2A13, PRKAR2A, TRPM8, RUNX1T1, PDIA6, RPS19BP1, PIK3R1, BIN3, PTGER3, BTN2A2, SH3RF3, TINAGL1, HOXA1, PLCH2, RBMS1, IQCE, TRA, SLC38A8, PSD3, INPP5F, CTSH, CADPS, CLIP2, CD33, LRP1B, LRRC20, SYT11, ARHGAP27, PAX5, MLANA, ATXN1, TSC22D2, CTNND2, ZNF746, ZFTRAF1, LRFN2, PPP1R16B, COL16A1, SCARB1, LIPG, SPMIP2, MCTP2, NRBF2, CELF4, ZCCHC7, IP6K1, MPHOSPH9, LARGE1, CD58, CCDC91, STAT4, NAALAD2, PAM, MAPK1IP1L, NTF3, ZFHX3, LPCAT4, DEPDC1B, RMC1, CACNA1E, KIF1B, SNX29, CDH10, B4GALT5, WRN, HACE1, SRPK2, LBH, RNF213, PUM3, LRRK2, PTCH1, UBE2A, TENM4, AS3MT, SNAP91, IST1, PNPO, KCNK5, CALN1, TEP1, TMEM26, TBC1D5, PRKCZ, RBM6, HHAT, MAML2, EPHA1, HAAO, FAM171A1, PPP1R3A, LACC1, OPA1, ASXL3, DCAF5, BCHE, AKT3, CABLES1, CHRNA2, SEMA6D, TANK, MS4A4A, ZSCAN2, ITPK1, SLC6A15, MARK1, TFDP2, INPP5D, CDH13, BCL11A, OLIG3, CBLB, DDRGK1, PARP11, IMMP2L, CLEC16A, STAU1, ZNF19, ARHGAP15, SOX8, PODXL, TOMM40, TGFBI, DRD2, PITPNM2, NMT1, ZBTB38, JAG1, RPL15, ERBB2, VAMP4, TLE3, RGS21, HCN1, GPC5, CHRNA3, GPR65, BCL6, PRLR, TENT5A, DKKL1, MACROD2, CACNA1I, NKAPL, IQCF5, PCDH12, EML1, SPPL2B, PCGF3, ZCWPW1, C5orf15, ABCA7, ESR1, FGF8, DDX3Y, LINGO2, NAV1, L3MBTL2, PPARA, CTBP2, SPATA16, ENOX1, IQGAP1, EXTL2, SLC17A1, BBX, PLXNC1, PFKP, GNA13, CD6, KMT2E, CNOT1, DAB1, NAV2, LRRC14, PCLO, TNS1, MAPK1, RAB25, FARP1, GALNT10, PARD3, CTNNA2, ZNF184, RBM23, FHL5, LTN1, NPEPPS, TNIK, NSUN6, PDE1C, MAP4K4, LPP, SDR9C7, SAE1, GXYLT1, GATB, UBXN6, KCNG1, TOX3, ATP2A2, NRGN, CRADD, AMIGO1, TAGAP, AMBRA1, CAMK1G, TNFAIP8, IKZF3, KIAA1755, IRAG1, SPTLC1, ISL1, ZC3HAV1, EFHD1, CHD9, DNAJB4, MAST1, BICD1, NUDT9, CSMD1, DNAH17, FAM47E, MAF, TIMMDC1, TAB1, EGFR, CNTN4, PRPF40B, ZNF462, GIGYF2, SNX19, TSPAN2, C11orf87, ZNF438, SOX5, SAP30L, CCDC134, KIR3DL2, ABT1, COQ7, GABRA2, SLC6A16, CYLC1, ZFP57, NCKIPSD, PRRG2, ARFGEF2, TRIM8, SF3B1, HLA-B, RSRC1, RBFOX1, CAMSAP2, CTNNA3, CENPW, ERC2, SLC2A4RG, MMP8, CRMP1, HFE, ESRRG, NME8, VRK2, TRAF3, DCAF1, OR2T12, PTPRN2, VMP1, IQCB1, PTPRF, GRIK3, CIMAP1B, DLG2, TGFBR3, MAP2K5, IFT81, HBEGF, ASTN2, SPRED2, SPHKAP, VANGL2, ADAMTS4, MSANTD1, RPRD2, LONRF2, GRIN2A, BCAM, HMGA2, ADAMTSL3, IGSF9B, IFI30, SATB1, COBL, GALNT13, PRR5L, KCNG2, PUS10, DIPK1A, CCR4, NUCKS1, ALDH1A2, CDC42EP3, ERBB4, NUP205, CNIH2, MAN2A1, TOX2, FBXL7, CIDEA, KCTD13, SP140, MAGI1, ZNF823, TERT, ZNF335, SEMA4A, PLEK2, ETS1, MAT2B, CARMIL1, SIPA1L2, TSPAN14, IFNA6, SLC10A2, FBXO41, MAP4, DMTF1, BAG3, ZNF638, RUNX2, SLC25A37, CYP26B1, CLNK, NPC1, KMT2D, STK39, LDB1, ADAM12, CR1, TRIM42, RTN1, ZMIZ1, PRM1, ZC2HC1A, ABCG2, TANC2, ADAM10, PTGIS, RPAP2, SHANK3, WDR27, ZNF608, MS4A6A, SDCCAG8, GLIS3, HPSE2, SPATS2L, NCAM1, OARD1, ELAVL2, SEC16B, FSTL5, TMEM219, CYP24A1, WDR72, KSR2, OLFM4, VCAN, TMC7, GRID2, HRK, RAD51B, MANBA, SCFD2, AURKB, LEF1, SPATA31D1, LPAR1, SMPD3, COL4A2, SYT17, TNIP3, POU3F3, GCH1, IGSF23, ADAMTS18, FOXN3, CACNB2, HLA-DQB1, EXD2, CHRNB1, DGKQ, EXOC2, BTN2A1, FES, IGF2BP1, RBL2, EPHX2, POM121L2, NLGN4X, MED27, IP6K3, TCEA2, PHACTR3, SLC44A4, PML, VCAM1, LTBR, GABBR1, JAK1, CLEC2D, ZNF804A, CKM, BTN3A1, FAM43B, BCL3, GNG4, EMX1, RALYL, TBL1Y, EOMES, UNC13A, CCDC62, RNF141, DNAH11, MITF, BNIP3, CSE1L, TMEM132C, MDK, TREM2, MYBPC3, PDE4A, CRTAP, WNT2B, DENND4A, PRDM14, GBF1, TLE1, RPS6KA2, ALCAM, NOS1, TNFAIP3, ZNF585B, SCMH1, ANKRD31, BCAS1, PDCD11, PDE7B, PEF1, DPP4, SH2B3, NOTO, ZCCHC14, ZMYND8, MTHFD1L, ITIH1, NFIX, BIN1, FAM171A2, MTHFR, EPHA3, TPM1, RPGRIP1L, SORT1, BRIP1, PPP1R37, OGFOD2, IRX3, IKZF4, SPECC1, RHOH, SEMA6A, FRMD6, TRIM71, CADM2, STAT3, LIMK2, NEK4, GRB10, APOE, SHISA4, PMVK, GATA3, KCNIP3, SEMA3C, H2BC15, CLMN, DENND5B, ITPKB, SORCS1, KATNAL2, GPNMB, DAAM1, LRFN5, TRPV6, PRKD1, ASCC3, BORCS8, ANAPC4, THSD7A, FOXO3, FYN, SGF29, BBS9, NHSL1, OTOL1, LCORL, LYPD6B, WDFY2, CDC14B, THADA, KPNA1, TGM6, ATXN7L2, TRIOBP, ZNF365, TENM2, RD3, NTM, FGFRL1, PTBP2, KRTCAP2, HLA-DRB1, FOXP1, RCOR1, NT5DC2, IL22RA2, ZNF322, HLA-C, EYS, SHMT1, KCNK2, IGSF11, SLCO6A1, GSDME, OR2B8, NOD2, PSMA5, ST3GAL3, GRM3, TSGA10, KCNS3, ABI3, DUSP10, SLC30A7, PTH1R, AKAP6, EVPL, PDE4B, TET2, SYNE1, CIMIP6, NEGR1, BACH2, TRIM40, CBLC, CCDC14, GRB2, ATP2A1, NR4A2, FAM107B, CD2AP, RSPO2, SLC9B1, BMP2, TRIM47, FAM47E-STBD1, SPON1, FTMT, ACSL5, SETD1A, GLRA3, CHST12, TEAD1, NICN1, LIN28B, NCOA5, FAM120A, PHACTR1, CYP20A1, BRD3, TCF20, SYPL2, PKD1L3, MED12L, GAB2, PPIP5K2, GFI1, ADCY2, AP2B1, NR1D1, PKP2, ECHDC3, LPGAT1, HLA-DQA1, LASP1, DPYD, IKZF1, OAZ3, NCF4, SBNO1, COL11A1, GAK, C16orf95, MEF2D, TMOD2, WNT16, MEIS1, C1orf52, VPS13C, INPP5A, TMEM132D, BNIP3L, MSRA, H2AC6, NGRN, KCNH3, C5orf24, PHETA2, STX1B, TSPAN18, BAG5, CACNA1G, RIMS1, CPED1, BACE2, PLPPR1, LRP1, CD226, ABCA1, PRR5-ARHGAP8, TTLL11, LMO7, UBTF, TCF4, CCDC68, EPS15L1, AFG1L, KDM5D, GPD2, PAX7, SIX3, ZDHHC2, PRDM16, LRRC34, SHISA9, PCDH17, HTR3A, ENPP2, KLF9, RERE, SATB2, DMRTA1, C12orf42, NCOA2, ACE, SCARB2, EXOC4, TRPS1, WLS, SLC6A9, CRPPA, SSBP3, ATXN2L, IL7R, PLCB4, RAB29, ADCY3, ZPLD1, KLHDC1, PPARGC1A, SLC9A8, INAVA, ESPN, FCRL1, SLC17A4, CNTN1, FBXL17, TSBP1, CNNM2, DDX27, NDUFAF2, GABRR1, AGBL4, AVL9, MOBP, NEDD4, MPP4, CD48, MYBPHL, PPA2, TBK1, ZFP36L1, TP53, SMAD5, ZSWIM6, ADGRD1, ETV7, ANK3, PHGDH, TMTC1, PXT1, ATP5F1C, MYH15, COA8, LINGO1, IRF8, DYRK1A, KLHL24, CARD11, TNXB, OS9, TSFM, PRXL2B, ALX4, RPEL1, ROR1, NUPR1, IQCK, HS3ST1, MICU3, CYSTM1, IL1R2, RPS12, BANK1, MROH5, GLCCI1, DMXL2, CCNH, CASS4, IPO8, BTN1A1, FGD4, ADM, PLCE1, EPC2, TSNARE1, NLRC5, CLASRP, PPID, STN1, ITGA8, PPP2R2D, ITIH3, KAT8, NFIC, MPG, SEMA3F, IP6K2, NT5C2, DDN, GGNBP2, ZKSCAN4, DENND6B, CDH3, HIP1R, GMNC, TAOK2, NDST3, POLR3B, STMND1, COL18A1, MCCC1, RAB27A, MAU2, RARG, TRB, SRR, MBNL2, FCGR2A, CRHR1, SORL1, RPN2, GID4, SYT1, OSBPL6, ITIH5, CARF, SMARCAD1, HNF4G, BRINP2, SULF2, ADCY1, TMPRSS2, RIT2, ZNF536, NGEF, ARNT2, CHRM3, RETREG3, GJA1, EVI5, SYT7, ATAD2B, PIK3C2A, TMEM106B, PJA1, ARL3, KIF5A, H3C4, MDGA1, IL20RA, ROBO2, RGS1, TYK2, TNFRSF1A, PTGFR, KANSL1, LRRIQ3, CRLS1, KCNH5, IL12A, MSRB3, JADE2, PDGFD, ACMSD, NADK, POU2AF1, HACD3, SMARCA4, SLC22A23, IVD, CDK2AP1, NUCLEOLIN, CYRIB, IL12B, HYKK, TREH, BAIAP2, DCC, CTTNBP2, SLC24A3, TCF7L2, TACR1, CD86, FNIP2, GPR149, WHRN, RASD2, TRIM65, C9orf72, DDX6, LRCH1, MS4A2, CAMK2D, NDE1, RPS6KL1, PLCL1, NUDCD1, GPR158, TRIM26, CA8, BTNL2, SKAP1, TMEM132E, TNRC6A, PDE4D, ARID1B, BCL2L1, PURG, NSF, APBA1, MYO1H, NDFIP1, ETV5, CNTNAP2, FOXP2, GPC6, FAM177A1, RAVER2, NPM3, IFNGR2, SH3GL2, NDUFAF6, GCC1, FHIT, MGMT, ACKR3, ALMS1, MAPK3, AGAP1, FERMT2, DUSP6, RAP1A, BEND3, CALU, JMJD1C, PSORS1C2, ATF7IP, CAMK1D, UTY, CHMP7, BMPR2, TRAPPC6A, FGF20, PPM1E, DAG1, ACTR1A, FCRL3, SYT4, MPV17L2, C8orf90, DDAH1, PHF2, WBP2NL, BSN, C12orf76, PKDCC, PHLDB1, LETM2, SCN3A, NRXN1, GPM6A, HHEX, PBRM1, PDGFC, CPEB1, CYP2W1, MPPED2, CD19, CHST10, TCF7, MMEL1, KIF26B, NKIRAS1, PCNX1, DLL4, DENND1B, HLA-DQA2, ADAMTS1, BMP4, CD69, LMAN2L, CDHR3, WWOX, RPTOR, KCP, ENTHD1, BARHL2, ANGPT1, VPS45, RGS6, FAN1, HEATR3, H2AC14, NUDT12, HLA-DRB5, CSF2RB, IFI44L, MEF2C, GRAMD1B, NAA11, MAST4, MAPT, PTK2B, CAMKV, MAP2, TTC27, DRAP1, WSCD2, JAZF1, TMEM163, SCAF11, FLRT2, PRKN, PLCG2, MOV10, ITGA9, MMP16, APH1B, FAM53C, SERPINA1, CYP2D7, AHI1, SFMBT1, ANO2, ZMIZ2, LMF1, SORCS3, MAGI2, CPT1B, FUT9, THEMIS, PRKAG2, SH3RF1, FBRSL1, KIZ, NBEAL1, APOB, RTEL1, MYC, FUCA2, SYDE2, LIPC, SLC4A10, GRIK1, HTR7, PLEKHG5, SLC16A8, PTPRO, NFKBIZ, CACNA2D2, THSD4, MEX3C, NPAS3, CDH11, KCNN2, EPHA5, ERC1, GNL3, ADGRV1, TNIP1, MAIP1, BCL11B, MYO10, LYL1, TMX3, CEP57, SULT1A1, HSF5, MATN1, GLI3, NECTIN2, ANKRD55, NCAN, FAM178B, THOC7, PTGER4, AFF1, KIFAP3, ANKS1B, STAG1, TXK, PHIP, ITPR1, TRIM14, IL2RA, CDK6, NPIPB8, TRANK1, CELSR3, TMEM229B, TMEM150B, HLA-DRA, DPYSL3, ERG, CTSB, SGCZ, FGF6, FURIN, KLHDC8B, PPP2R2B, ECM1, MON1A, BCAS3, KCNV1, CYB561D1, GALC, SMARCA2, RSPH3, BCL10, AJAP1, RAPGEF4, ESR2, SAMD9, PTPRG, PICALM, IL27, NCKAP5, REEP3, SNCA, BATF3, ARMH3, BST1, FTCDNL1, KTN1, SH3PXD2A, CDH2, GAS7, CD28, PRKG1, PDE1A, ASB3, FAT3, CXCR4, NOS3, SARM1, PMP22, EPHA4, USP4, ARID2, APOC1, MRTFA, SLC12A8, TMEM175, SEMA3A, BTG1, FMN2, HORMAD1, SBK1, SLC15A2, ZNF740, STK38L, PLEKHG1, SLAMF7, RPS6KB1, BAK1, DISC1, APELA, EFEMP1, RAD23B, IFITM3, TNFSF14, PREX1, SCFD1, BCAR3, PLEK, ALPK2, CXCR5, ZNHIT3, LEMD2, SEH1L, ERLIN1, GPX1, FXR1, SOD1, SLC24A4, LRRN2, EFNA5, SNX31, RPS26, RGS14, SV2C, SLAMF1, SPTSSB, MUC21, DCDC1, TRAIP, YWHAE, ZCCHC2, MIPOL1, CDKN2B, CEP85L, MAB21L4, HAT1, GBA1, ADAMTS9, RTL6, CNKSR2, GRK6, PCDH7, SH2B1, GFRA2, RAB11FIP5, KDM4C, RUNX3, TTC12, AGBL2, HEXIM1, CLU, CAMK2G, ETF1, ERCC4, BMPR1B, RELB, KLHL7, DNAJC19, MAP9, RMI2, NEFM, NUAK1, LHFPL2, CFAP410, NSUN3, MERTK, BATF, CLN3, DGKI, RASSF1, MUC5B, HPS6, MYO16, RBKS, HDAC9, CLPTM1, SLC44A2, WNT3, RRAS2, CAB39L, SCG3, SUGCT, MAP3K14, TBR1, MAD1L1, CUX1, SPMIP7, AK8, NFIB, DGKH, SCIMP, HBS1L, CUL3, GPCPD1, NEURL1, SCN1A, CFDP1, ADCK5, EPN2, FOXO6, OR4S1, GRIA1, PRDX5, TGFBR2, TRMT61A, LUZP2, NOVA1, CD40, HESX1, ELMO1, EMB, ELOVL7, RNASEL, LY86, CELF1, CEACAM20, NPIPB7, MARCHF1

Column: 13073_2021_980_MOESM14_ESM.xlsx-summary-Unnamed_0
Caption: Table S10, Additional file 12: Table S11, Additional file 13: Table S12, Additional file **14**  Additional file 14: Table S13: Zebrafish quantifications
Genes (8): LRP1, CHD2, TUBB2A, MACF1, LRP5, CAD, TRAK1, ELOVL6

Column: 13073_2021_980_MOESM11_ESM.xlsx-DAEs_linked_to_OMIM_genes-Unnamed_4
Caption: Table S7, Additional file 9: Table S8, Additional file 10: Table S9, Additional file **11**  Additional file 11: Table S10: DAEs linked to OMIM genes
Genes (1554): HOXC13, HSF4, SPRTN, KLHDC8B, PER2, CEP57, PEX19, PNKD, SCN10A, NUMA1, NTHL1, CTSC, FMN2, PDZD7, PAX9, HPSE2, EBF3, SLITRK6, MCM2, EXT2, NRL, SOX17, CDH11, NME8, NSMF, STXBP1, ADD1, UGT1A1, SLC6A20, ATL3, SDCCAG8, MATR3, TBC1D24, RET, SPTBN2, ANKLE2, JAM3, SLC20A2, ARSG, EHMT1, ARHGAP26, MICU1, PITPNM3, SCN8A, EPO, MRM2, PHF21A, EIF2B3, TRIOBP, SETD2, CLPX, OSTM1, UBIAD1, ARNT2, GREB1L, NPHP4, LMF1, COG2, PRSS56, LAMB2, GUCY2D, KCNJ6, SLC26A2, EGF, TBX18, C1QB, CNNM2, FXR1, TLR1, ADRA2C, TREX1, GALNS, ZNF644, NLRP1, ZEB2, AP3D1, CTSB, PITX2, CD19, CYP4F22, PLCB1, CHD2, RNASET2, DYNC2I2, CACNA1E, ADCY5, SLC34A1, ADGRV1, TTLL5, WDR35, STAC3, ACTN1, XPC, EPS8, SLC6A9, PPT1, CDH15, ZFHX3, ZNF341, AGBL5, PLCE1, BMPR1A, LIFR, SNX14, ALK, DOCK6, DLD, SAG, CBLIF, PRDM16, KCNE1, KHK, IRS1, SQSTM1, WDR26, ASL, POC1A, TNNI2, PHKB, FANCC, WNT10A, RHOA, STARD7, TBX6, TRRAP, CTSF, SYNGAP1, NPAP1, PSAP, KCNN3, CILP, MMAA, KCNT1, VPS11, ADAR, NPC1L1, MFSD2A, NBEAL2, CTNNA3, MARS1, ART4, EPHX2, MEF2C, LDLRAP1, AMPD3, DES, JPH1, ANK1, PDE6A, DIP2B, MN1, SLC25A12, GLUL, KCND3, SH3BP2, NFASC, LYRM4, ATP6V0A2, MAPKBP1, SLC26A8, TEAD1, APOL4, PIEZO1, PRKCH, SLC1A2, CRLF1, CCND1, DDX59, MEIS2, CDCA7, MUC5B, DNAJB13, LMNB1, IFT43, B3GALT6, CACNA1H, LZTS1, DST, AMT, MITF, NGLY1, ZFAT, TLK2, STX1B, HNRNPU, HRAS, PPARA, RTN2, MVD, RELA, FRMD4A, USH1C, SUMO4, GLRX5, IRF9, FBXO31, CBS, GRN, MAD1L1, PLCD1, HMOX1, SLC22A12, UNC93B1, ADCY3, SARDH, PIGN, PMP22, VWA3B, ACHE, RSPH9, TGFB3, CAD, NSD2, BLVRA, SON, BPNT2, ARMC9, TERT, TNNT3, ZMYND11, WNT4, UMPS, EFEMP2, ADAM22, GNPTG, TPRN, GAD1, GRM6, PLOD3, RNPC3, CATSPER1, ORC4, STAG1, DOCK2, CYP26C1, PRKACA, TAPT1, FLVCR1, ALG9, VAX1, GHRHR, RSRC1, MCCC1, LGALS2, SELENBP1, TTC21A, GFI1B, BRPF1, P3H2, IYD, FOXC1, ANTXR2, TRIM37, CHST8, LHCGR, FOXO1, LMNB2, DNAH1, SETBP1, SH2B3, B3GALNT2, HBA2, MRPL3, FSIP2, HSPB1, DPM2, HNRNPDL, FCGR2B, NFKB2, CHD4, ASXL1, PACS2, CUX2, RHBDF2, ERGIC1, SLC34A3, CHRNA2, HOMER2, PEX13, SOX5, RNF6, ADSL, RNF216, ZNF142, IGF2BP2, ORC6, CBL, ELP2, RERE, UCHL1, F12, ANTXR1, ITPR1, LRPAP1, BCS1L, COX4I2, MYH3, TRAK1, DTNA, ABCB6, GNAL, B3GLCT, GLUD1, NEUROD2, SEPTIN12, SMARCA2, PTH1R, CA2, CHIT1, CACNA1C, CYBA, PROP1, PIGG, GHR, FMO3, ZFHX2, MUTYH, AGRN, NACC1, HOXD13, CHD3, PCCB, CNGB1, DOCK3, TREH, COX6A1, WAC, SPART, SLC24A4, CDC45, FKBP5, SLC6A1, MSX2, KCNJ1, IFT81, MYORG, C2CD3, COL25A1, RUNX2, KAT6A, NTRK2, RELT, WDR36, CYP11B2, CRAT, MYO18B, COX20, AIPL1, CDKN1C, GCDH, EVC, SLC67A1, UQCRC2, SIN3A, PTPRO, SDHA, PEX10, CLDN14, PHKG2, CDH23, TECTA, SCNN1A, TBL1XR1, OBSL1, IL6R, ABCC8, PARK7, TARDBP, AGTPBP1, ZNF148, GALT, DGCR2, TRPV6, KMT5B, CDK6, LDB3, DNM1L, SIX3, TRAPPC11, LRP6, C1QA, CDH1, ALG1, MED13, SNIP1, AICDA, BCR, ARMC2, POLR1C, FIBP, ZNF469, COQ7, PCCA, YARS1, ANAPC1, TRAPPC12, ASS1, ABCD4, PCK2, ADAT3, HYDIN, PAX2, ESRRB, ASPNAT, DCDC2, PDSS1, SLCO1B3, ERBB4, TARS1, PBX1, GPT2, CHST3, GATA6, RIT1, GRIN2A, FXYD2, AXIN1, TAL1, UBAP1, ACVR2B, ACADS, SIL1, PLEKHG5, PALLD, ABCC6, NT5C2, STRC, TUB, FERRY3, COL8A2, RYR2, LRRC56, SULT2B1, CERS3, GLDC, NEK9, MYO9A, POC1B, HPS6, CEP104, ASH1L, DYNC1I2, TOR1AIP1, GPR68, NHERF1, SEC31A, TNFRSF10B, NADK2, NOP56, MASP2, KRT12, SP110, IDH3B, CRB2, CLCN7, LINGO1, CACNA1S, PI4KA, CORO1A, SPECC1L, BRAT1, DDX6, KCNQ3, ALOX12B, PHC1, BHLHE41, RFWD3, MYT1L, CX3CR1, NAGA, HSPD1, AKT1, HIVEP2, NEK8, NRIP1, METTL13, RPS10, WASF1, CSNK2A1, PPP1R17, CFTR, PPP1R15B, NDUFA6, TH, BSG, PDYN, TFAP2A, CCDC40, SERPINI1, PPIB, ZNF423, EPHB4, ADSS1, DHCR24, PIGV, SLC25A13, NDUFA9, BCL11A, GNAT1, PHYKPL, KRT6C, MUC1, MSRB3, TRAPPC2L, MEIOB, OTULIN, RIPOR2, AARS2, PAH, POLE, HNF1A, TCAP, ATP2A1, CHRNB2, CYFIP2, GTF2E2, A2ML1, ITGA8, KCNH1, VCL, ALPL, RAB3GAP1, DNMBP, EDC3, SKI, SIK3, LAMTOR2, RAD51D, PRRX1, TSHZ1, AK1, GNAS, PACS1, GLI3, HAGH, PEX6, COG5, CTHRC1, TLR5, CACNA1G, OPN1SW, CACNA2D2, HYLS1, RAPGEF2, WDR81, SMAD6, ASCL1, PXDN, SLC1A3, PDE11A, PTEN, IREB2, CRYGS, CHRNA3, ST3GAL3, HNRNPA2B1, SORT1, NF1, PDE6B, RPL35, NHEJ1, RNASEH2C, FASTKD2, KATNIP, PLG, VIM, FOXG1, DCC, DYNC1H1, ADAMTS17, FTH1, KCNQ1, AFF4, EGLN1, DRD5, CANT1, NPRL3, TENM3, RNASEH2B, DACT1, DOLK, TULP1, PLCG2, NUP85, NDUFS2, GDAP1, CCDC174, FBXL3, SUFU, PRKG1, ADK, C1QC, ALDH5A1, P2RX2, XRCC3, UBR1, DUOXA2, PIGQ, ATP8B1, GSDME, CYP11A1, NR3C1, HFE, TTC29, COASY, NDUFAF1, TECR, NHP2, COG6, OGDH, MCM5, ECE1, MAFA, KRT18, SNAI2, BBS4, BOLA3, MAP3K1, FDFT1, VPS53, IRX5, NPHP3, NDUFS3, TWIST2, RRAS2, NDUFB9, SLC11A1, MECR, OSBPL2, EML1, AP3B2, NAXE, FANCD2, ACSF3, POU3F3, THBS2, COL7A1, ENO4, TFRC, WDR73, HSD3B7, PSEN1, VAMP1, COL4A2, SPINK2, CRYAA, IFT140, SOX2, CCDC8, QARS1, COL9A2, CDT1, AMACR, DOCK8, ADRB3, TNNC1, TMEM165, TRAF7, CEP250, MYCN, TNFRSF4, TUBB4A, LEP, TUBB4B, C1QBP, NEDD4L, AMN, DVL1, RHCE, STAT3, CAPN1, DPYS, EFHC1, RNF213, EXOSC3, VLDLR, TLE6, ECEL1, RMND1, OPTN, HBA1, PEPD, OPA1, IER3IP1, ISG15, UQCC2, XRCC2, IGF2, CRIPT, AP1S1, P3H1, TRMT1, CPT1A, HNRNPA1, TUBB6, HYCC1, MCPH1, NDUFAF4, MOCS1, FOXC2, ZIC2, BRCA1, BMPR2, AGPAT2, CREBBP, NRG1, PROM1, CTNNA1, KLLN, GPD1, DNAI1, CYP11B1, KCNA5, GCLC, ADAMTS2, SOX9, DGCR6, ZP3, TBX1, GPHN, ZFYVE27, BBS2, SRP72, UGDH, BFSP2, WNK1, STRA6, EEF2, PIGC, SPEF2, SLC11A2, PABPN1, NPRL2, SERPINF2, KDM1A, IFITM5, LOXHD1, MYL3, IKZF1, KMT2D, CAMTA1, ST3GAL5, XRCC4, MTMR14, THG1L, TNIK, KCNJ11, PGA3, KLK4, PCDH12, GRIN1, ADAMTS3, COL9A3, BANF1, CACNG2, CFAP251, ACTN2, PURA, KIF1B, LMAN2L, EXOSC2, ADGRG1, VSX2, YY1AP1, DAG1, RAD51, PC, PLA2G6, NECTIN1, ANO5, RFX5, SEPTIN9, ATG16L1, DDC, SRGAP1, INPP5K, TNFRSF1A, CST6, ENG, ALG2, SF3B1, ABL1, SLC7A7, DLG4, KIAA0586, OTOF, CRYBA2, PPP2R1B, ABCA3, TCF4, ALDH1A3, PUS1, PMM2, IKBKB, PYCR2, RPL27, GNAI3, EPHA2, MSH2, TNRC6A, CEP135, LRP4, ODAD1, DLX5, TOP6BL, CHRND, SPRY2, CEP164, FCGR3A, INTS1, TUBB2A, PROZ, CHSY1, GAA, IFNGR2, PAFAH1B1, NQO1, HERC2, HMGCR, FGFR2, TCF20, TMC1, ACP5, CIB1, CTNS, GJA1, MAGI2, PAX8, GABBR2, ABCA2, SPATA7, VKORC1, BAP1, TCF7L2, SIGMAR1, MYL2, PIEZO2, NALCN, AP1B1, DRC1, TMEM106B, ANK3, TGFB2, NOS2, AGK, PLOD1, COL11A1, LYST, HSPA9, DUOX2, MEN1, GORAB, ACTB, ERAL1, PLCZ1, CD4, LIAS, TPCN2, FLAD1, CARS2, ZEB1, B9D1, CEP19, EYA4, KISS1, POLR3A, BRDT, TUBG1, SLC38A8, ESPN, FGF12, GK2, ADAMTSL4, PLD1, LRRC8A, DIS3L2, CHN1, GATA2, DSG1, PPP2R5D, STK11, HMX1, ZAP70, EIF2AK4, AKAP10, SATB2, WIPI2, FANCE, MBTPS1, SMARCD1, KANK2, DDX11, MCFD2, CD27, IMPDH2, ETV6, CACNA1A, MTPAP, PPA2, SGPL1, FGF9, FGF8, CYP17A1, NMNAT1, NAGLU, EPB42, COG1, MMACHC, PEX14, MYO5B, IGHMBP2, MTHFS, CLCNKB, ALDH4A1, ELMO2, INS, KRT3, TXNRD2, MPV17, LTC4S, TCTN2, AHCY, SNRNP200, FOXP1, APC, CDON, KCNQ5, DDX41, ZBTB20, SRC, CRYM, PPP2R2B, CABP4, DGCR8, GIGYF2, DNAI2, MEF2A, GMPPB, IL1RN, ESCO2, LARS2, DYNLT2B, GATAD2B, TRAF3, PRPH2, ERCC1, VCAN, CCND2, PKD1, DYSF, AGL, KCNJ2, PIK3R1, ACTL6B, TSC2, TMEM240, PUM1, PRKD1, UMOD, MIB1, ANO10, NFIA, PGM1, BNC2, QRICH1, HYOU1, SPG11, WRN, FBXL4, ERCC2, MRPS16, KLF11, PARS2, DONSON, COL1A1, KAT6B, MSMO1, SPOP, SLC25A22, KCNC1, SSTR5, RUSC2, ACP4, TAF6, KCNJ5, OAT, PTPN11, TTN, ATXN2, MYH6, VPS45, CREB3L1, TBX2, LNPK, KIF5C, F13A1, MSTO1, NXN, CATSPER2, ATP2C1, SMARCC2, MIP, GRM1, POU1F1, SH3PXD2B, TMPRSS3, CLPB, DCAF17, ATP2B2, HMGA1, TRIP11, GGT1, PRODH, TTC21B, NSUN2, SMARCA4, IL17RA, TKT, NT5C3A, COL27A1, SGCG, VCP, HARS1, CTBP1, TDP2, MICOS13, MCCC2, WNT7A, TCIRG1, BRCA2, TRIO, CD70, ANG, SIK1, SOX10, DNM2, GFAP, UVSSA, MACF1, STING1, NCAPD3, GATA4, FIG4, RAB7A, UFSP2, COQ4, PAX6, CIB2, COG4, KANSL1, SLC4A1, SYNE2, WDR72, ELANE, NDUFA10, RAC1, FADD, GRHL2, RARA, TDRD9, C6, SLC26A1, IGF1, ARHGEF2, GFER, APRT, PDE10A, LAT, IL12B, BUB1, GLE1, LAMC3, LDLR, DHX30, TPO, SELENON, NDUFAF3, PIGH, TTBK2, MAN1B1, LRP1, SLC25A19, DDHD1, DPP6, DCLRE1C, CAMK2A, AMHR2, NDUFV1, BLK, POLR1A, COX10, HAAO, SCN2A, PANK2, PAX7, TRIT1, SLC6A19, PTCH1, GNAI2, F10, SCARB1, HLCS, DHTKD1, GNB4, AIMP2, ROBO2, SPEG, MTO1, CRIPTO, CD81, RB1, ITPR3, TRIM2, SLC26A4, SLC39A5, SHH, YEATS2, CASQ1, LMX1A, SFTPB, KCNE3, KCNK3, SUZ12, ACADSB, HERC1, SAMHD1, AHDC1, IL18BP, ZMPSTE24, TMEM260, MRPL44, CD247, GNAT2, SLC9A1, MYLK2, VEGFA, GSX2, SPTBN4, ACAD9, CYP27A1, HADHB, ZMIZ1, TRPM1, ISCA2, SIPA1L3, CNPY3, TSHR, PDCD10, EXOC6B, LEMD2, PIGO, NDN, IGF1R, TFAP2B, AP4M1, PNPLA1, SLC35C1, KISS1R, RANBP2, BMPR1B, PRDM8, PRKRA, KCNB1, TBR1, AMPD2, CCN6, EFL1, BAAT, CHRNA7, DPY19L2, IRF2BPL, HADHA, FARS2, RNF212, MSH6, IGF2R, NUP188, BEST1, DPH1, TRAIP, LRMDA, PRRT2, PNPLA8, CNGA3, GDF6, TANGO2, SLC2A1, MAD2L2, GPX4, SCAPER, XPR1, GUCA1B, PHGDH, NDUFAF8, SALL2, IL10RA, GNMT, HABP2, PIK3CD, SLC39A13, DDB2, ABHD12, SACS, SLC6A3, GANAB, PEX26, CA5A, BSCL2, APOA2, MLC1, SGCD, INF2, REN, ITGA6, CRX, NRXN1, SLC2A9, TUBB2B, PLA2G5, UQCRFS1, PDHX, ITGB6, ARMC5, POLR3B, JAGN1, TMIE, ALG10B, TFR2, DARS2, SMAD4, GBA1, STAR, RAPSN, ADGRG6, NIPA1, RELN, SLC9A3, SZT2, STAMBP, HEXB, GNRHR, ZMYND10, ATP8A2, SECISBP2, LRP8, PCK1, DNAAF5, UBE3B, SOBP, ARL6, ANKS6, STIM1, MEI1, TRIP4, SNRPN, SMARCAL1, HNF4A, DCAF8, ADA2, NUP214, LRSAM1, KCNA2, GCK, POLD1, INVS, KLC2, PDE1C, TYR, NPC2, GAN, KCNK9, COL12A1, TGM6, CLN8, EYS, HPD, H1-4, FBXO38, LMX1B, GNB3, RAD51C, RSPH3, HTT, TDRD7, KIF22, GNB1, TRIP13, GGCX, MED13L, UNG, KLK1, MC2R, ARID1A, SAR1B, CHEK2, NUP160, PTPRF, SNX10, POMT1, AFG3L2, FGF17, SNAP29, LIMA1, FAM20C, MTOR, EPG5, MUC7, TMEM132E, FGF23, POT1, JAM2, SNTA1, F7, DNAH11, CACNA1D, FBXO11, PLAT, COLEC10, ATG5, PDE4D, PMS2, DNAL1, CYB561, GH1, MEGF10, ITGB4, ATP2A2, ITCH, BFSP1, PEX5, FCN3, NDUFB8, COL9A1, HARS2, POFUT1, IQCE, AUTS2, PMVK, MPDZ, TICAM1, EPB41L1, ZNF462, ATPAF2, KIF5A, REEP2, RAF1, IDUA, UNC45B, SLC25A20, NAGS, PTPRJ, PRPF3, TG, RBBP8, ATF6, CRTAP, REEP1, NSD1, CLPP, TRAPPC9, CFAP53, JPH3, AKR1C2, SFTPC, GNA11, IRS2, CPLX1, DNA2, SERPINH1, NR4A3, HSPB8, HK1, GRIN2B, PITX3, IFIH1, BACH2, SLC29A3, APCDD1, TGM3, NOS3, ATXN1, CDK8, TTC7A, PGAP2, PUS3, GPX1, WDPCP, EMX2, GMPPA, NPM1, CLCNKA, TRMU, SERPINE1, AQP7, PRLR, TEX14, PATL2, IL23R, TRIP12, CFAP65, MSX1, TNFRSF13B, TBXT, MLLT10, ZBTB16, CFD, PHOX2B, FGFR1, DEAF1, THAP1, TAB2, DOK7, HOXD10, PROC, LRPPRC, HSPG2, SLC6A4, ADA, LPL, TTC12, CHMP2B, CUL7, MAGEL2, SMOC1, SOX11, CXCL12, ZBTB18, TGFB1, GALNT3, DRC2, ABCC11, TNFRSF13C, DMGDH, IFT122, CBFB, CUX1, RTTN, EXTL3, ACY1, XYLT1, COPA, AHI1, PLCB4, SNCB, WFS1, AP2S1, ALDOA, TECPR2, MYH7, DRD4, PRDM12, ERCC5, FCSK, PSMD12, TUBA3D, TREM2, GABRA5, ABCA7, CYP7B1, NDE1, NFIX, EIF2AK3, CALM1, LMBR1, MYH11, EPB41, TALDO1, TELO2, KIF21A, EHHADH, MERTK, RPS27, KMT2C, GRIP1, MATN3, ATAD3A, PNPLA2, POU6F2, KRT10, SIAE, ROR2, AIRE, EPS8L2, SCNN1B, WNT5A, POMGNT1, DNM1, PGAP1, CYP26B1, HYAL1, KCNMA1, FGF14, ATP6V1B2, P4HTM, COL2A1, NR4A2, HSD17B3, LMNA, GABRD, CC2D1A, CHRM3, MARS2, PLEKHM1, LRP5, CFAP418, RTN4R, PCYT1A, TMEM107, EVC2, ZFYVE26, FAN1, CHD8, PRKAG2, SLC24A1, TGIF1, SC5D, NCAPH, HS6ST1, BBS1, TMEM63A, SARS2, HSD11B1, MST1R, MYRF, MED23, KRT8, HADH, COL5A1, CALM2, SHPK, BCKDK, BRF1, KANK1, SGCB, MCM9, VPS35, CPOX, TDP1, USB1, MTRFR, RPGRIP1, A2M, OTOA, PDGFRA, POGZ, SPTAN1, CACNA2D4, AKR1D1, FLT4, GLCCI1, VWF, NOTCH1, ACOX1, WDFY3
